Gene lists read by software from the paper's tables and supplementary files (Rummagene). Names were converted to human gene symbols, whatever the organism studied; row order is not kept.

Genes (39): ABI3BP ASXL1 ATM CARD10 CCDC66 CNST DFFB DPAGT1 DYNC2I2 EFCAB13 FICD FZD8 GDPD4 GLI2 GPLD1 HDAC7 HMCN1 IL4I1 MLH3 MYO19 NLRP2 NPHP4 OR1B1 OR2A25 OR6C1 OR7G3 PCLO RETNLB RYR3 SCAF11 SLC18A1 SLC35D3 TBC1D5 VWDE WASHC2C WBP11 WNT2 ZNF385B ZNF717
Column: pone.0210097.s002.docx-0-Gene_Symbol
Caption: coding sequences. Once filtered for putative pathogenicity, 40 variants in 40 genes were retained (**S2 Table**)  Selected variants after filtering.Genomic positions and annotation of variants selected for disease gene prioritization. Only rare, putative damaging variants segregating in the pedigree were selected. Annotation was performed on GRCh37.34 genome version.(DOCX)  Click here for additional data file

Paper: PMC6328167
